Paper: PMC2731832
Source: Rummagene, which extracts columns of genes from supplementary tables. Genes are given as human symbols even where the study used another organism, and not in the table's order.

Column: mv-v15-1700.nxml--Gene_or_locus
Caption: family, a further marker was identified. The loci and markers used are shown in **Table 1**  Candidate corneal genes and lociCOLVIIIA2TACSTD2PIP5K3KTCN3 locusGSNKERAKRT3Hughes Keratoconus [25,26]VSX1MMP9COLVIA1
Genes (7): GSN, KERA, KRT3, MMP9, PIKFYVE, TACSTD2, VSX1
